Source: Rummagene, which extracts columns of genes from supplementary tables. Genes are given as human symbols even where the study used another organism, and not in the table's order.

Genes (10): CDHR3, GSDMA, GSDMB, IL18R1, IL2RB, IL33, IL33R, RAD50, SMAD3, TSLP
Column: v1.xml-Table_1-Unnamed_1

Paper: PMC5004762
